Paper: PMC3665234
Gene lists read by software from the paper's tables and supplementary files (Rummagene). Names were converted to human gene symbols, whatever the organism studied; row order is not kept.

Column: ECAM2013-658531.pdf-4-Gene_name; ECAM2013-658531.nxml--Gene_name
Caption: is an established in silico tool used for searching the potentially highly bioactive compounds (**Table 2**)  The eHiTS scores of potential targetsESR1DRD3CHRM2CHRM3CRYZTOP2AVKORC1ESR2ACEADRA1AOPRK1HRH1ADRA2AABCC8KCNJ8BCHERNASE3
Genes (17): ABCC8 ACE ADRA1A ADRA2A BCHE CHRM2 CHRM3 CRYZ DRD3 ESR1 ESR2 HRH1 KCNJ8 OPRK1 RNASE3 TOP2A VKORC1
